Paper: PMC9263821
Gene lists read by software from the paper's tables and supplementary files (Rummagene). Names were converted to human gene symbols, whatever the organism studied; row order is not kept.

Column: 10479_2022_4822_MOESM1_ESM.docx-0-Initial_criterion_6
Caption: Supplementary file1 (DOCX 68 kb)
Genes (5): LIPG MLC1 SLC7A4 FUT1 CD101

Column: 10479_2022_4822_MOESM1_ESM.docx-0-Initial_criterion_7
Caption: Supplementary file1 (DOCX 68 kb)
Genes (5): FUT1 LIPG IGSF3 MLC1 SLC7A4

Column: 10479_2022_4822_MOESM1_ESM.docx-0-Initial_criterion_13
Caption: Supplementary file1 (DOCX 68 kb)
Genes (5): THPO FUT1 MLC1 LIPG SLC7A4

Column: 10479_2022_4822_MOESM1_ESM.docx-3-Core_criterion; 10479_2022_Article_4822.nxml--Core_criterion
Caption: Supplementary file1 (DOCX 68 kb)
Genes (9): C6 C5 C12orf57 C2 C7 SUPT20H C9 C4A C3
